Paper: PMC7440659
Gene lists read by software from the paper's tables and supplementary files (Rummagene). Names were converted to human gene symbols, whatever the organism studied; row order is not kept.

Column: ppat.1008818.s006.xlsx-S4_Table-Unnamed_2
Caption: to the HLA-A, HLA-C, HLA-B, HLA-DRβ1 and HLA-DQα1 proteins were selected for this analysis (**S4 Table**)  Association analysis of leprosy per se and HLA amino acids in HLA-A, HLA-C, HLA-B, HLA-DRβ1 and HLA-DQα1.(XLSX)  Click here for additional data file
Genes (5): HLA-C, HLA-DQA1, HLA-A, HLA-B, HLA-DRB1

Column: ppat.1008818.s003.xlsx-S1_Table-Unnamed_2
Caption: of our study, 198 HLA alleles were tested for association with leprosy per se (**S1 Table**)  Association analysis of leprosy per se, leprosy subtype polarization or type-1 reaction phenotypes against HLA alleles binary markers from 11 classic HLA genes.(XLSX)  Click here for additional data file
Genes (11): HLA-DRB1, HLA-DPA1, HLA-A, HLA-DQB1, HLA-DRB5, HLA-DQA1, HLA-C, HLA-B, HLA-DRB3, HLA-DPB1, HLA-DRB4
